Gene lists read by software from the paper's tables and supplementary files (Rummagene). Names were converted to human gene symbols, whatever the organism studied; row order is not kept.

Genes (13): CSMD3, NF1, BRCA1, TACC3, RB1, CDK12, PTEN, KRAS, ALG8, MECOM, CCNE1, BRCA2, SOX17
Column: ganc-06-378.nxml--Unnamed_0
Caption: It is well established that germline mutations in BRCA1 and BRCA**2**  Genetic and copy number alteration results of candidate loci in EOC cell linesPlatformWhole exome sequencing and targeted mutation analysesBRCA1BRCA2CSMD3NF1CDK12RB1Mutations in Non-HGSSNP array analysesMECOMCCNE1KRASALG8SOX17TACC3CNAloss in HGSPTENPloidyNumber of segments

Paper: PMC4633166
